Paper: PMC7301983
Source: Rummagene, which extracts columns of genes from supplementary tables. Genes are given as human symbols even where the study used another organism, and not in the table's order.

Column: 13075_2020_2236_MOESM2_ESM.xlsx-S2_4-Unnamed_2
Caption: each time point. More details are also given in supplementary tables (see Additional file **2**)  Additional file 2. Discovery proteomics data (accession number, protein names, p value, q-value, fold change status of identified proteins). List of common proteins between mouse kidney discovery proteomics and human kidney transcriptomics. Table S2.1: List of all proteins quantified by discovery proteomics in the kidneys of Sle123 compared to control mice at 12 weeks. Table S2.2: List of all proteins quantified by discovery proteomics in the kidneys of Sle123 compared to control mice at 24 weeks. Table S2.3: List of all proteins quantified by discovery proteomics in the kidneys of Sle123 compared to control mice at 36 weeks. Table S2.4: List of 15 common proteins between mouse kidney discovery proteomics and human kidney transcriptomics
Genes (14): APCS, ARHGDIB, BLVRB, CORO1A, EFHD2, FHL2, GLB1, GLYAT, HK2, ISG15, NCEH1, PCK1, SLC22A6, SLIT2

Column: 13075_2020_2236_MOESM1_ESM.docx-1-Gene_Name
Caption: A comprehensive description of the methods is provided in the Additional file **1**  Additional file 1: Supplemental methods, Tables and Figures. Supplemental methods: Further details about sample preparation for mass spectrometry analysis, untargeted LC-MS/MS proteomics and targeted proteomic analysis. Table S1.1: MRM parameters for the synthesized peptides of the selected mouse kidney target proteins. Table S1.2: MRM parameters for the synthesized peptides of human serum target and immunodepleted proteins. Table S1.3: Spearman’s correlation analysis between CORO1A serum levels and clinical parameters in LN patients. Table S1.4: Two sample Wilcoxon rank-sum (Mann-Whitney) correlation analysis between CORO1A serum levels and clinical parameters in LN patients. Figure S1: Representative chromatograms of target peptides used in the targeted MRM-MS proteomic analysis for the mouse experiments. Figure S2: Representative chromatograms of target peptides used in the targeted MRM-MS proteomic analysis for the human experiments. Figure S3: Coefficient of variation of MRM assays for both mouse and human experiments. Figure S4: MRM-MS analysis of candidate protein biomarkers in different SLE mouse strains at pre-nephritic stage. Figure S5: Concentration levels of serum Amyloid P-component protein in SLE, LN patients and healthy controls. Figure S6: Representative images of H + E staining of the validation set
Genes (6): ALB, APCS, CORO1A, HP, SERPINA1, TF
